Gene lists read by software from the paper's tables and supplementary files (Rummagene). Names were converted to human gene symbols, whatever the organism studied; row order is not kept.

Genes (35): TP53, CIC, CDKN2A, FBXW7, EGFR, PIK3CA, OR14K1, IDH1, KAT6B, BMPR2, IDH2, SLC3A2, VHL, CTNNB1, PPP6C, KRAS, ZMYND8, PSME4, SALL1, SF3B1, PPP2R1A, BRAF, DOCK3, UPF3A, ARID1A, GNAQ, ZFP37, PTCH1, ATF7IP, AKT1, APC, SETD1B, FGFR3, RUNX1, NFE2L2
Column: cancers-16-01072.nxml-Table_2-Gene

Paper: PMC10931094
